Source: Rummagene, which extracts columns of genes from supplementary tables. Genes are given as human symbols even where the study used another organism, and not in the table's order.

Genes (17): RGS13 RGS10 RGS2 RGS1 RGS7 RGS3 RGS16 RGS21 RGS4 RGS18 RGS12 RGS11 RGS5 RGS9 RGS6 RGS8 RGS14
Column: fnmol-13-00005.nxml--Name
Caption: in size and complexity from simple N- and C-terminal extensions to more complex proteins (**Table 1**)  RGS subfamily characterization and expressionRGS17 (RGSZ2)RGS19 (GAIP)RGS20 (RGSZ1)RGS1RGS2RGS3RGS4RGS5RGS8RGS13RGS16RGS18RGS21RGS6RGS7RGS9RGS11RGS10RGS12RGS14

Paper: PMC6992652
